Source: Rummagene, which extracts columns of genes from supplementary tables. Genes are given as human symbols even where the study used another organism, and not in the table's order.

Genes (39): PIGP UNK DPM3 CNOT3 MPDU1 SETD1B SPEN LGR4 BRD9 PIGX RHOA NPRL3 PIGL WDR20 PIGQ CTNNB1 LRP6 AXIN2 FZD5 GPC4 MECOM SRSF1 TFAP4 PIGT GPAA1 ERF CREBBP NEUROG2 DOT1L CNOT2 KEAP1 KMT2A CSNK1D RNF146 PIGS RAD54L HSD17B1 BCL9 PIGU
Column: elife-54469-supp5.xlsx-IGTIOB_in_RSPO1_RSPO3_screens-Screen
Caption: The RSPO3 screen in LGR4/**5**  List of significant hits included in the comparative analysis between screens.Genes used to generate the heat map in Figure 6C, comparing the RSPO1 screen in WT HAP1-7TGP cells (Figure 6A) and the RSPO3 screen in LGR4/5/6KO cells (Figure 6B), are shown. Genes enriched for inactivating GT insertions (FDR-corrected p-value<0.01) in at least one of the two screens are shown, and the FDR-corrected p-value and IGTIOB score for each gene in each screen is indicated. Genes are shown in the same order as in the heat map in Figure 6C, clustered based on their IGTIOB scores (see Materials and methods for details)

Paper: PMC7239654
